Gene lists read by software from the paper's tables and supplementary files (Rummagene). Names were converted to human gene symbols, whatever the organism studied; row order is not kept.

Genes (2001): ATP2C1, FXYD6, SCOC, E2F1, AAAS, SRSF3, SIRT5, QTGAL, INHBC, GTPBP3, MSANTD1, SEC61B, CNTROB, MTX1, PPP1R35, TIMELESS, KISS1R, CCNF, GBA2, RPS2, SLC12A4, TFR2, C16orf95, CAPN7, CHD6, HES6, NEURL1B, H4C9, EXO1, RGS5, HOXB4, TBC1D10C, SRSF7, BTBD3, CFAP298, RPS11, KRTAP10-11, ATG16L2, ZBTB22, INTS9, PIAS3, SLC7A11, SIK1, PRMT1, LRRFIP1, PSKH1, ICA1, GALNT18, MAPK8IP1, NIBAN2, SPPL3, KLF13, LTBP3, HYAL2, LRRC23, PTAR1, LSS, IL17C, DENND4A, ARID3A, TAF1D, HINT2, LFNG, SBF1, VPS37C, KCNIP3, ZNRF3, RABGAP1L, PBX1, FBF1, LRATD2, UBE2Q1, GPSM1, SGCE, BMF, TUBGCP2, UQCC2, ATF3, PIM1, FAM222A, ZNF628, TBCB, MED15, CACYBP, WTAP, MTCL2, HNRNPU, RAD9A, ATP5IF1, U2AF1L4, ATP5MG, DDX19B, LMBR1L, UFC1, CDK5R2, AP4M1, HNRNPA2B1, CUTA, RASSF3, AARS1, INTS1, RAB40C, PBXIP1, PTK6, ZBTB20, ORAI1, IRF2BP2, RCAN1, LRRC14, ZP3, EEF1E1, RECQL, TRIR, KHDC4, MIEF1, METTL27, H2BC11, FAAH2, KCTD2, HEY1, HMSD, RNF186, WDR18, DNAH2, RNF19A, THAP11, MAT2A, TRIT1, ACER2, STUB1, PPIP5K2, EPN1, TADA2B, RECQL4, LAMC1, H2AC6, MSMP, RTN4IP1, CNOT3, BRMS1, SF3A2, CCDC33, XBP1, SERTAD3, FUT2, ALG5, TCN2, PHF12, MTMR12, MCM3AP, S100A13, EEF2, MGAT4A, CAPNS1, RRAS, PPRC1, PCBP1, FLNA, JUND, AP5S1, HCFC1R1, NKAIN2, DIPK1B, S100A5, ABHD14A-ACY1, SH3BP4, CIMIP5, GTSE1, TM7SF2, ESRP2, NUTF2, ZNF837, TGOLN2, GLI1, PDE4DIP, FRMD8, RPS19BP1, H2BC5, CBFA2T2, SMG9, TAF12, OAZ1, POLE3, CS, ERN1, SLC39A4, HSF4, ZNF34, RPA3, ARL4A, UCP2, BCL2L2-PABPN1, H3-3B, TOX3, TRIM46, FTSJ3, MRAP2, HOXB7, FKRP, AK7, RAD23A, NDUFS6, PPP1R10, LTBR, WDR87, CFAP61, GAPDH, PMVK, NRM, ARHGEF2, RXRB, PSTK, RIPPLY3, ILDR1, CYB5D1, NCALD, C9orf78, ID4, CCT5, MACC1, DPH2, ATF5, COX6B2, COBL, SAFB, TFAP4, HEXB, LRBA, EHMT2, CCDC78, CHD2, OR51E2, NAV2, CA8, TPMT, YARS2, PTRH2, BCL2L12, NUP107, GTF3C2, MSI2, SPEF1, SNAPC2, PROSER3, ZNHIT2, MBNL3, HNRNPLL, MIP, PDAP1, CDK5RAP3, TRIB2, NOL3, DPYSL4, CA5A, MLXIP, H2BC13, ALG8, MAML3, ID2, BLCAP, SLC60A2, H1-5, PIGW, CHN2, KDELR1, MYO9B, TNFRSF12A, AGAP2, PKN1, ITPRIP, KRI1, SAPCD2, TOX, DARS1, NUMA1, TTLL7, PIDD1, NTN3, MRPL20, MYH7B, H1-2, ANAPC2, FUZ, RBM18, U2AF2, DDX11, MED29, CAAP1, MSC, SLC2A8, GABPB2, FAM120B, TUBB, ADAMTS18, MCFD2, TBC1D23, TMEM63A, SVOP, P4HTM, TRIM65, PLXND1, HS3ST6, CDK10, MEPCE, ANKRD34A, SYCE2, ARK2N, BRAT1, SCAF11, NAIF1, HOOK3, P3H1, TUBB4B, C8orf82, H2AZ2, SIX5, ADM5, DNAJC25-GNG10, C9orf72, DMTF1, TGIF1, P3H3, OCEL1, GOLGA7B, MEGF8, CAMTA1, PLEKHG5, BTG2, C2, MEN1, ETHE1, RGP1, TMEM161B, GOLM1, NFIB, MAVS, AHNAK, GRAP2, HES1, ATG4D, PPP1R12C, YBEY, TRIM28, CREB3L4, ACTL10, JMJD1C, ERF, KDM6B, REPIN1, SECISBP2, PPCDC, TP53I11, TPX2, DPM3, MKNK2, C1orf50, ATP5F1B, GPRIN3, TNPO2, SP6, STPG3, AP2S1, EDF1, TTC3, TCP1, H2BC3, TRIM32, DDC, SETBP1, CNN2, RPL8, ZNF233, DDX39A, SLC27A2, PANO1, LMO7, B3GALT4, ZNF511, SHARPIN, DAZAP1, COX18, REEP3, FNBP1L, TTLL12, CIMIP2A, KCNK4, DHX9, ZNF420, NFIX, PHF23, VASN, POMT1, GTPBP2, GPX4, DUSP8, BRICD5, TP53INP1, PATZ1, PDPK1, FGF21, HYPK, SYT4, DCLRE1B, DCLRE1A, CTRL, EIF2B4, BTBD17, CFAP276, ATF4, LYSMD4, TMCC1, CDK4, SMAD7, MAPRE2, GSTZ1, CAPN5, C2CD5, ZNRD2, LAGE3, TMUB1, CHD4, SLC16A11, TMEM125, MXD1, DDX54, NPM2, SCNN1A, SPRYD3, SLC35D3, GPAA1, GCK, NDRG1, NRDC, SHC1, MAP3K14, CCDC40, FBXO31, TTC39C, PDE6D, FPGT-TNNI3K, NFKBIB, MGME1, H2AC8, KITLG, KMT2D, CBX5, HSD11B2, TFEB, H2AC25, ZIC2, MED4, SSBP4, DDX39B, TMEM51, BCL2L1, ABLIM2, SEC22B, TUBB3, RPL41, DUSP10, GCNT1, ELAVL3, PTRH1, WNT9A, DMWD, AKT2, SLC25A25, H3C2, SLC38A8, DYNLT4, THOC6, HSPA1L, IRF3, CBX7, C20orf203, VWA1, ZXDA, JMJD8, ARC, FBXL22, PPP1R13L, CACUL1, TRIP13, PHC2, LENG1, NUAK2, MYO19, ADSL, GPRC5B, FOXJ1, LSM4, USP48, PROSER1, H4C12, NCOA3, CBX6, STX1A, MZF1, TRMT1, SLC4A1AP, VMAC, EFNA3, PIGP, MSH6, ZNF84, ZBTB45, MCRIP2, ACSF3, TSPAN4, GOLPH3, CBLL1, SUSD6, AMH, MCL1, TOB1, ZNF26, ZIC5, ABHD2, ANO9, RING1, MUS81, RPS5, MED25, CEP295, RNF5, CRTC2, TSPAN8, COPZ1, H2BC12, MTA1, DUSP4, CDKN2C, ULK1, ANKRD12, EPCAM, B4GAT1, CACHD1, LONRF2, CADPS2, UNK, AP2A1, TAPBP, PLEKHJ1, KIFC2, PLCB3, SUPT6H, RICTOR, PIGT, BTF3L4, HSD17B8, WDR97, IQANK1, WDR90, FAM13B, WRAP73, H3C1, TOMM20, YWHAG, TMEM230, ID1, NNAT, ZC3H4, SRP9, DRC10, CFL1, ITPA, CHRAC1, CATSPERD, SEC11C, IGFBP5, TMEM205, CAP1, DHX8, ZNF737, RCAN3, NR4A1, DLL1, INPPL1, USP21, SCGN, TBC1D17, SLC39A7, MAD2L1BP, AACS, ANKRD17, CORO2A, PTBP1, AHDC1, LRR1, SFN, KIF19, NOD1, B3GNT5, SMC2, CDKN2D, FOXP1, TPP1, KRT86, COX20, CDC26, MED17, REV3L, TMEM203, GRP, SSX2IP, POLR2L, VAV2, SHTN1, RPL13A, TCF12, RFTN1, TPD52, RPL10, RBM12, ARID1A, HNRNPA3, MAP1S, TAMALIN, C21orf58, BCL2, ACADVL, TEN1, SERINC4, CTXN1, ATPSCKMT, TMEM177, DVL2, TP53INP2, ZNF223, TUBB2B, ZBTB7B, DMPK, ZNF428, MED21, GGCT, GRIN2D, BRD2, EXOSC5, E2F2, RNF183, TRAF3IP2, MFSD2A, RPS26, GGCX, GSS, ZNF3, WDR76, OGFOD2, HMBOX1, RPS18, XRCC1, MDM2, FUT1, NTHL1, SPAG4, VEGFB, L3MBTL2, PER1, SEM1, PSMD9, CLSTN1, SLC37A1, MRPS12, SEC14L1, HCFC1, RPL38, TAF6, JADE2, KMT2A, CBX3, PFDN5, MARK1, CHMP2A, TEDC1, BORCS6, CKS2, STXBP5, STRN4, H3C10, ARPC5L, MAP3K12, WDR6, NALF1, TAF6L, ITPR3, MDM4, AKR1A1, ATP6V0A2, SLC38A1, EPHX1, CLDN4, DLGAP4, SH2D6, SMPD2, SLC25A1, RAB3B, BCL2L2, WHRN, CHPF, FBL, EFHD2, H2AC16, ATN1, CORO7, DBNDD1, ZFHX3, RNASEH2A, SULT2B1, NOL4, EFNB3, CRNKL1, FPGT, PFDN6, PPCS, LZTFL1, SERTAD1, ARHGAP22, HEXIM2, TPCN1, S100A6, ANO8, ZNF579, TUBA1C, RPL28, NELFB, GRIK3, TNK2, PINLYP, RHBDL1, KLF1, ZNF580, RPLP2, ILK, ARHGEF19, EEIG1, MFSD12, GPR137, PEG10, CCDC102B, NPDC1, KLC2, H2AC17, FAM174B, NFKBIE, MSH2, CPNE1, DSN1, CITED2, CBY3, ERAP1, PRUNE2, PICALM, HOXD9, FANCA, SUCLG1, SPHK2, SLC44A2, MFHAS1, ATP5F1D, DEDD2, BCKDHA, TRAM1, DOHH, HSPB1, ANKRD37, ZNRF2, ABCA7, RFX1, XKR6, GCA, CYB5R1, MYT1L, SYVN1, RAB26, GHRH, MTA2, MGAT4B, SKIC2, CHMP4C, ZPR1, EIF4A1, ZNF526, HNRNPR, POU2AF3, KLF4, LRRC61, ARGLU1, CCNL2, ETNK1, GFI1, LRTOMT, IRGQ, AGAP3, PSD3, SLF2, DAXX, CFAP298-TCP10L, TPRN, RPL30, LRRC45, H2BC26, ATP6V0B, CARS2, TNFRSF11A, DNAJC25, TMEM141, SAMTOR, ITPKB, NHERF2, ZNF367, ERCC1, DYRK1B, ZFTRAF1, SARAF, NHLRC2, STXBP1, PDRG1, METTL1, SLC35B2, CLTC, TSPAN16, SLC33A2, NFKBIL1, ESYT1, AFF4, PALM2AKAP2, NAA20, ZC3H7A, ARL4D, MAP6D1, DCLK2, PANK2, ACTMAP, CEACAM6, CIRSR, ASB8, FXYD6-FXYD2, MATR3, STARD3, TPI1, ELAVL4, TLE5, SCN3A, NDUFAF3, SRRD, ANKRD18B, WDR83, B3GNT8, H2AC13, RPL23A, ACP2, STX10, NUF2, ANKRD35, CSNK1D, GCNT2, TARBP2, PUDP, OSBPL5, TSTD1, NDUFB10, ACTN4, H4C8, BPHL, NUDT14, CXXC4, PLEC, TAF10, CENPU, TMEM184B, ARL6IP4, PTP4A3, RASGEF1B, PIP5KL1, DNAJB13, MSH5, CNPY4, ABHD14B, EXOC3, SLC25A22, STMN2, PRPF4, TMEM181, ABHD8, LENG9, NRCAM, HSPA1A, HOXB5, TUFT1, SIRT2, RIC8A, TRAPPC8, RPS27, S100A1, CADM2, POLR3GL, H4C2, SVIP, HOXB3, TP73, CBLN2, F11R, PRMT2IP, TIMM44, H3C8, DHRS13, ISL1, TNRC6B, CDC25B, SNRPE, FADD, SCRN3, KRT80, RAB34, PTPN23, H2BC17, CIC, APC2, SCRN2, HSPB6, PPP1R14B, API5, FAM174C, REXO5, STOML2, SBNO1, KCNB2, HSD17B4, WDSUB1, TEAD1, PNPO, MGST2, ANKRD65, CXCR4, RHOT2, CEP41, DDIT3, ACE, GOLT1B, ASTN2, CPA2, FLOT2, NABP2, ZNF296, ALG2, MAMSTR, RALGDS, LY6G5C, ABHD14A, TRADD, GLCCI1, ZMYM2, ASCC1, WDR31, HSPA1B, MEF2D, DCDC2B, POT1, NOLC1, CCNP, HYI, SEC23B, RPS29, ABR, DLX5, ZNF608, ACY1, MYH9, ERI2, YY1, ATP6AP2, DRC4, SACK1E, PHB2, TXNDC12, DLL4, STRBP, RPRD2, RFX2, UCKL1, ID3, MDK, EPPK1, MEGF11, NELFE, RASSF6, ODAD3, EXD2, TSC22D1, ACOT8, HEPACAM2, CBARP, CD151, TPM1, POLR2I, IQCE, CENPT, JAG2, CYB561, PYCR2, PCNA, TRAF7, CARMIL1, ODAD1, LAMTOR1, MRPL38, AP1B1, PNMA8B, CDC34, FOXG1, TRAF4, CKS1B, SPATA4, TAPBPL, KMT5A, PAXIP1, LDLR, ARHGEF17, HOXD12, MBLAC1, PIPOX, LIPE, CTDSP2, PGAP6, C19orf53, LCA5, SLC38A10, MPDU1, ADCYAP1, USP20, H3C11, LGALS3BP, DHX16, MEX3A, RNF11, SPPL2B, MYL12A, PEMT, C1QTNF1, CDK2AP1, H4C13, LY6G6F, H2AC14, DRC8, SEMA4C, ARID2, UBE2QL1, CEACAM5, SCAI, TRAPPC1, CHST7, S100A2, SLC1A5, RASIP1, S100A4, FBXL8, RNF151, PPP6R1, C6orf89, SOD2, WDR46, BET1L, SPEN, CDC42SE1, TMED2, GGNBP2, SPIRE2, ATAD2, NFYA, UBE2S, ZNF517, SDCBP2, TMC4, FOXK2, HSP90AB1, TUBD1, AKT1S1, PUM1, RERE, ATP8B1, SPATA2L, EXOSC4, CLIP2, DCDC2, CCDC167, NUMBL, CRELD1, PYGO2, PUF60, SSNA1, NRXN1, SCRIB, HOOK2, LIN37, SEZ6, MRFAP1L1, RXFP4, PTPN6, CDCA5, PI4K2B, ZNF829, ZBTB7C, ATP11A, GSK3A, PTMA, WASF2, CSNK2B, TIAM1, GATAD1, TTC7A, CRMP1, ACTR3C, ACSS2, ZNF575, JUN, CABLES1, VPS26C, FBXO40, CFAP184, JUNB, PSENEN, SHMT2, ZNF706, TMEM132A, BCOR, SETD1B, MTURN, OARD1, AHRR, SH3GL2, WFIKKN1, NBEAL1, LRRC75A, HTR3C, MAST1, LMNB1, NCS1, SOX15, SHB, BRSK1, PRDX5, H2AC11, RAB18, POLR1G, SNX8, GAB2, SLC44A1, RHBDF1, PLXNA2, CALR, TUBB2A, QRSL1, ZC3H12C, EMP3, WDR44, SCAND1, SHMT1, KDM1B, BICDL2, KLF3, DPCD, SAE1, XRCC2, VPS50, CDC42BPG, STS, SQSTM1, CLDN7, PRDM11, KCNAB3, RBM39, ING1, SAC3D1, SPC24, COPS7B, BCL6, ABCD1, C6orf47, TGFBR3L, ZNF451, RITA1, YWHAZ, TACC2, TLE3, IL4I1, CLDN3, GPSM3, SULT1A1, NRTN, KMT5C, ZNF513, STK40, NECTIN2, SMIM45, CYTH2, TGFBRAP1, BCAP31, JMY, C1RL, COMT, HEXIM1, USP30, SND1, RPL18, DNAH1, ZFHX2, PPIH, PA2G4, DAGLA, SYPL1, SRCIN1, TRPT1, CYBA, LARGE2, ZCCHC3, HOXD1, ENC1, MC1R, TFIP11, SAMD10, SNRPA, HIPK1, ABHD11, SACK1H, HPD, ZNF341, SRGAP1, PCMTD2, CLDN9, NUDC, WHR1, HAUS8, CASD1, FOXO6, UAP1L1, KCNA1, GRHL3, MRTFB, USF1, FUCA1, SNCAIP, ZNF576, SP2, KICS2, DIXDC1, ITPRID1, SCAMP4, CLK1, PPOX, FICD, ZNF710, RPLP1, EPB41L4A, PEX5L, ST18, PANX1, SRM, UGGT1, RNF225, NSFL1C, HAGHL, FIZ1, AGO2, TMEM109, H2BC14, MDGA1, LURAP1L, TARS1, RGL2, ZNF524, PGP, MBOAT7, PC, LSM7, SDHAF2, ABCB9, NR0B2, MTRFR, THTPA, RPL3, SSC5D, GFER, KASH5, H4C1, NFE2L2, CYP27B1, GPR162, BAZ1B, WRAP53, TSPAN11, SLCO3A1, CNIH2, MBD6, TUBA1B, PSAP, TTLL10, TSC2, FAU, TMEM278, TIGD3, ZCWPW1, BTBD19, RINL, EIF3I, GABARAP, TMEM187, NR2F6, RNF187, UMAD1, RPS9, PELI2, PEDS1-UBE2V1, ENO1, DNAJC4, SIX4, GAS2L3, GDF5, CD63, MPV17L2, KRTAP10-3, RPL29, RNF181, PTPRD, HSPBP1, SUPT5H, VAMP1, HPS4, GINS2, TMEM14C, DBP, GGT7, CAPN1, MYL12B, TMEM238, CATSPERH, NAV1, PHF1, SNX5, RGS16, TTC16, GSE1, LPIN1, TFF3, GADD45G, EXTL3, NKX2-1, RPL35, SLC2A12, STIP1, KCTD14, GIN1, H3C3, PCSK2, PRXL2C, HNRNPA0, CASZ1, RAB13, FASTK, FAAP100, UBC, NUP62, H2AC15, COG1, UGCG, BANP, RIMKLA, NEK8, GRB7, AGPAT1, STEAP3, ARID1B, TERT, GEMIN7, MAN2B1, KLHL36, PRDX2, HOXB9, FAF1, FCGRT, MRPL51, MYL6B, NCOR2, SYNGR3, USP47, H1-1, LRRIQ3, FAM89B, CEND1, BRD4, MEST, EID2B, MYG1, NMRAL1, TMX1, DDA1, FZR1, CEACAM3, KRT8, LMNA, SUPT7L, POLR2E, ATG101, PRDX1, H3C12, NPL, JTB, SETDB2, CREBL2, COPS6, SPTBN2, PBK, PTGES3, CPA5, ADAM15, PRMT3, CCDC28B, B4GALT2, TLE2, CCNE2, SWSAP1, PSMG3, CHRM4, NBEAL2, TNS2, CRTC1, RAD1, AHCY, TRPM1, TRMT5, NR3C1, MRRF, VARS1, ARAP1, VLDLR, USP36, MYT1, NANOS3, SLC67A2, RREB1, SIX1, TEDC2, GULP1, IP6K3, TUSC2, HMGB3, MTHFD2L, SLC29A1, PFN2, MYLIP, AVPR1B, SRL, LRRC74B, PRR15L, LENG8, SYTL3, TARDBP, NR4A3, PNKP, CORO7-PAM16, MADD, HOXD11, DAAM1, S1PR2, H2AC7, SOX12, IGSF3, CLIC1, HOXB6, MDC1, EMD, GADD45GIP1, EHBP1L1, FOXA2, YIF1A, SOX4, CSTF3, DSP, SMPDL3A, ZBTB12, HMOX2, CCDC107, RNF170, ZDHHC14, CPLANE1, CPSF7, IGFLR1, TBC1D16, MCM7, OVOL3, C20orf144, ISLR2, H2AC4, CMPK2, GPANK1, GPR84, ZNF568, TMEM151A, SCAF1, DDIT4, CPLANE2, SYNGR4, PAF1, RNF41, CRACDL, NECAB3, TMEM88, AIFM2, SLC36A4, KCNMB2, KIFC1, ZNF77, DLX6, TMEM42, INTS8, GRWD1, MOSPD1, WIZ, IRF2BPL, DLL3, TARBP1, IER2, PTMS, UBALD1, LONP1, MSRA, SMARCD2, SOX13, FASTKD5, ROBO1, ZDHHC21, NHLRC3, BCL7A, TXNDC11, FOXJ3, TMEM184A, UBE2I, SERF2, CMBL, MIDN, MRPL49, H1-4, OR51F2, HIPK3, MYO5C, TIMM50, PUM3, PSMC5, CHD7, CSRNP1, KIAA0232, METTL26, FAM20C, CPSF1, ZSWIM3, ZMYND12, TFAP2A, CSRNP3, MATCAP1, MICAL2, PEX16, UBOX5, SNX17, POLL, LAG3, CAPRIN1, RASD1, CXCR5, H4C4, DGKZ, WDR83OS, ANTKMT, NAA38, HSPG2, BTG1, PPIL6, YBX1, PES1, HDGF, SMARCB1, RPL7L1, CD68, SIK2, PTOV1, TMEM120B, BCL9L, PCBP4, LPCAT3, KCNJ11, RTBDN, SLC23A2, APOM, DNASE2, MORN3, ZNF133, CUEDC1, MAFK, SLC25A13, VPS52, THAP1, DPM2, PRX, CALM3, TXNIP, ASCL1, R3HDM2, LOC102724428, CORO1A, RAB11A, TSEN34, PBX2, CPT1C, HS6ST1, EXOSC8, TSKS, ENO2, MRPL24, MYCL, NACC1, KLHL29, MRPL18, SAXO6, COXFA4L2, BCR, CSRP1, ATP6V1G2, CMIP, PPP1CA, CAB39L, SPRR2F, PEDS1, NDUFA11, LIMS1, RRP8, NDOR1, CLCC1, VPS51, MGRN1, VMP1, CHTOP, OGDH, ZMYND8, H2BC15, NR1H3, ZNF512B, ACOX1, RAB3D, RANBP3, LHFPL5, PLK3, MKRN1, KCNN4, MMP11, FARSA, SMARCC2, ALDH16A1, SLC27A5, XKR7, NEB, C9orf43, AKAP8, MAF1, PRPF6, SLC10A3, CCDC183, CDK5RAP1, CYRIB, SATB2, POMT2, NACC2, CLTCL1, KIFC3, C22orf15, OR51D1, RPS15, TMEM143, RNF138, YJU2B, MPHOSPH9, MLLT11, METRN, TMEM182, HOXB8, MCF2L, KIF16B, GET3, H4C5, SARS2, CYC1, NUDT22, MICAL1, CCDC110, GLRX5, DDRGK1, MRPL14, VAMP2, LRRC10B, ADGRG1, TGFB2, RALYL, TOB2, KCNH6, MYL6, PSMC4, SORBS2, CEP250, ARHGEF39, H2AC12, BRD9, BAHCC1, RASSF1, PITPNM2, TRAPPC9, RHOF, ZNF532, SAAL1, PSAT1, CANX, ENSA, SOWAHA, TMEM229B, SERPINB8, SLC25A45, SIPA1L3, DBH, C14orf132, BLTP2, KLHL32, KRT7, SETDB2-PHF11, BICRAL, FDXACB1, PIH1D1, TRIM9, TMEM198, SACK1F, CDKL3, TSNARE1, SMARCA4, ABL1, ODC1, CPVL, C12orf42, ZNF775, LRRC24, AMDHD2, USE1, AGER, UBE2B, MAP1LC3A, CENPX, EFEMP2, MGLL, CRACR2B, PAM, NCK2, CYP51A1, RPS6KB1, MED16, SLC50A1, ISYNA1, KLHL12, AP4B1, HOXD8, PIK3R2, SOX1, CCDC12, CIRBP, CIDEC, BCAT2, EPOR, TLE6, CR1L, TNFSF15, FBXO41, DAPP1, PRELID3A, DXO, KRTCAP2, CTDP1, H3C4, PRKCSH, HMCN2, UBL4A, MAP1LC3B, IRAK3, MNT, LOC102724652, SART3, CENPM, FLRT1, MRPL58, SETD5, RABL6, ENTPD2, TMEM250, TMEM131, UBXN2B, HNRNPA1, TMEM234, ECH1, SPIN4, CEMP1, BRIX1, RCC1, SH3BP2, RBM38, MPG, NARS1, TTC14, SDF2, H3C6, LPGAT1, ADAT3, BAG6, STARD10, MAPKAPK2, TPGS1, INPP5E, DCAF7, KMT2B, CCDC159, NOXO1, TBL1XR1, PPP1R1B, CYB5A, TMEM14B, ANAPC16, HSPA4, TMEM63B, CNKSR3, TOX2, EEF1AKMT3, NXPH4, DLGAP1, ANAPC15, INSM1, TM7SF3, KLHL17, R3HCC1, BSG, PPP1R18, MLST8, ETS2, MXD4, ZNF581, GRAMD2A, FGGY, IER5L, WDR24, MRPL34, TMCC2, PGLYRP4, DNAAF9, FAM178B, ZBTB18, MRPS18B, PCNT, R3HDM4, PROCA1, BCAR3, IPO13, SREBF1, AQP11, NELL1, DNAJC8, SLC38A6, TUBA1A, ZC3H10, CRIP1, SAFB2, ROCK1, LY6G5B, INSIG1, TCF4, SPAG8, TP53, ZMIZ2, C20orf96, CCDC106, CLDN6, NCAPD2, KIF3B, BAD, CCDC15, TLCD1, FHL2, RPS6KA4, TTC9, KCNH2, TREM1, DALRD3, RAI1, TBC1D24, CDS2, ATOSB, MRPL36, KCNH8, NFIC, GPT, BAZ2A, MANBAL, MARK2, SOX2, SERGEF, RRM2, ISCU, ADIPOR1, ELAPOR1, CRIP2, ATP6V0C, TRMT112, LIFR, THBS3, SYNGAP1, GLG1, HOXB2, ZSWIM4, HOXD10, CENPB, FAM163B, GTF2A1, ESRRA, FBXL16, SPSB2, BUD31, MFAP1, LIX1L, MUC1, SLC38A2, GET4, BKGD, ELF3, ZFPL1, DRG1, UBE2M, DLG4, GOLGA1, CHCHD10, H4C11, PNPLA2, ABHD16A, PPP1R3E, TBCC, MARVELD3, SMAD9, HSP90B1, SLC39A1, INHBE, PPP1R37, IPO7, PCM1, RBM33, NAT14, ACTG1, AMACR, UHRF2, ETV6, DBNDD2, MID1IP1, TUT1, KDM2B, USP14, LZTS3, ZFP36, DYNC2I1, AP3S2, C12orf57, FLAD1, KRT18, TMEM41B, EPB41L4B, HNRNPL, USP13, MCF2L2, NPFF, RBPJ, TMEM33, SREBF2, EMG1, NUDT16L1, PTDSS2, CRYBA2, FKBP2, RPS16, ADCK5, FARP1, PLEKHB1, KDM5B, TIRAP, PLEKHG2, SYT7, IQCC, PROX1, TMEM259, CHD3, CDKN1A, HMG20B, TSPAN31, SLC6A18, CFAP68, ATG2A
Column: mmc5.xlsx-H128_ASCL1_ChIP-Symbol

Genes (1734): TTC16, HACL2, GLRX5, UBC, KIF11, USP20, KRABD2, MSH2, DNAJB12, SARS2, CALM3, PRDX1, TPD52, VPS37C, BTG3, HOXD10, NFIA, SPAG4, GINS2, DCDC2, EPB41L4B, PIAS3, GAPDH, GRWD1, CCNL1, TMEM205, TRAPPC9, PHF23, KLF10, EGLN3, SCN3A, SEC23B, NFYA, TMUB1, ZBTB20, H2BC3, RAB3B, RNF183, ZNF688, MAP10, ZMYM1, KLHL36, SMC2, NAV1, ALDH16A1, PFN1, TTC3, PEMT, TBC1D17, STAG2, FOXA2, TMEM179B, SRL, SPG21, H4C12, PBX3, LSM7, GTF2B, RAI1, NDRG1, APOF, AMN1, CPSF7, ARHGEF19, PHF12, NTN3, EEIG1, NR4A1, ISYNA1, ITPA, DPYSL3, MLLT11, NAA20, ANKRD50, CPA2, MRPS21, NFIL3, NPL, NEGR1, PROCA1, RXFP4, FKRP, CIDEC, SLC27A5, H3C1, ISLR2, SRSF7, SLC38A1, SOX12, SYNCRIP, NUP107, PELI2, HSPA1L, TFF3, LRCH4, CNTNAP2, DLL1, TNPO3, FMC1-LUC7L2, ZMYM2, UQCC2, CFAP52, BTBD3, HOXB8, ACSF3, NME4, TEAD1, HNRNPA3, ZNF398, SNRPE, KIF19, SLC25A1, MAP3K12, RIPPLY3, GPR179, TRMT13, MTURN, HIKESHI, KIFAP3, CADM1, HSPA1B, SCN9A, LBHD1, PYGO2, CACNA2D1, MEPCE, MSMP, CBFA2T2, SLC2A12, LRATD2, XPO1, MCM7, TRIM46, ZNF106, MACIR, TTC39C, PIK3C2B, ZNRF2, H2AC21, CACYBP, MTA1, PCNX3, RAVER2, COX18, PJVK, ERN1, PTTG1, SACK1F, ADIPOR1, SIPA1L3, H2AC11, GABARAP, CRYGB, USP47, H2AC8, ARID1B, FANCA, DTWD1, DDX23, RASSF3, SPTBN1, H3C3, CLPP, NDOR1, H2AC18, LONP1, BCL11B, NR0B2, ESCO2, ABL1, GRK2, ZNF581, TUSC1, PSD3, ZBTB7C, JAG2, NELFB, SAPCD2, DHRS13, DLGAP4, HEPACAM2, OR51E2, UAP1L1, ZNF706, SART1, SREBF2, BORCS5, ACE, CUL4B, NUDC, SUN1, RRP9, PNKP, MAVS, H4C9, ZNF575, TCF12, DSP, FBXO15, PIK3R3, CMTM8, ESYT1, ID2, AMDHD2, RTTN, ARL4D, FOXK1, FOXJ3, ZNF532, BCL9L, CHD6, PCSK2, SLC25A45, FARSA, TMEM131L, FLOT2, STK24, WDR46, DPAGT1, TAF1B, PRKRA, CMPK1, GCLC, SPIRE2, PERP, IER2, NIT1, ANKEF1, GDF5, H2AC13, MBIP, WDR74, WDR90, ALCAM, ERF, CIART, MLST8, RAD23B, CYB5R1, HOXD12, SDC2, TP53INP2, CACHD1, IRF2BP2, PAX9, MTX1, RARB, PTDSS2, CRIP2, FAM174B, DHRS7, CFAP276, SRSF9, NECAB3, CBX6, C20orf203, H2BC17, APOLD1, SLC25A36, MSI2, TBC1D16, ZNF205, INSM1, RPS11, NAV2, PGLYRP4, HIPK3, PPP1R37, FOXD1, ARID2, H2AC19, TRAM1, STAT2, TRAF7, H4C7, CORO1C, PMVK, GBA2, ANKRD17, SGCE, B4GALT2, KRT18, DHX8, ZBTB22, CCL28, SPA17, TMT1A, PTP4A3, BRIX1, FAM184A, RLIM, RAB34, VEGFB, SLC36A4, TARBP2, NRDC, FKBP3, TMEM181, AVPR1B, QRSL1, RPS18, PPCS, CIMIP2A, TCN2, CAAP1, RYK, H1-5, GAB2, SEC11C, BKGD, ARHGAP22, C12orf42, CFL1, AGFG2, ATL1, TOB1, AFTPH, RNF125, DARS1, NUDT14, RAPGEF4, ATXN7L3B, TACC2, ACTN4, IRGQ, GADD45G, FAM47E, BAMBI, TUBB2A, RPL23A, TAF6, METTL16, PDHB, BBC3, NTF3, TAGLN3, PIH1D1, RAB11A, PANK2, SPAG8, FUZ, RBIS, C4orf46, ANO6, ARHGEF3, PUM2, KRT86, CCDC40, ABHD14A, CUTA, TMEM131, TIPRL, PGP, FOXG1, CALR, GSE1, HABP4, DDC, ANXA2, ETV6, ITPRID1, SWSAP1, LRBA, WDR31, BFSP1, TARBP1, BAZ1B, NAIF1, BLTP2, LLPH, MAPRE2, STX10, BSCL2, CTTNBP2NL, CDKN2A, MBD6, SIRT2, H4C4, RPF1, RBM12, CABYR, SPIN1, METTL15, TMEM63A, PAQR7, FPGT-TNNI3K, GBA1, PRMT3, TRAF3IP2, HINT2, PPIH, CYB561, DLG4, MEX3A, SLC30A1, TMCC1, SFT2D2, FAM120B, ADSL, TMEM87A, PIP5KL1, KAT5, SLC1A4, EMP3, MCTS1, SEC14L1, ORAI1, SSH3, EEF1E1, AKR1B1, RPLP1, MFSD11, LCA5, EXTL3, HNRNPA2B1, BCL6, UFC1, TMEM125, NEK8, TRMT112, TMX2, GZF1, RHBDF1, SPTAN1, CXCR4, MGST2, STIP1, RHBDL1, NARS1, H1-2, RGMB, PDPK1, NACA, FANCC, TUBB4B, CRMP1, TXNL4B, GSTZ1, SYNJ2, PEX16, RPL13A, GGH, ETFDH, FKBP2, SYNGAP1, ZNF579, MPG, MIS18A, PCNX2, DPM3, GULP1, STRBP, TUBA1B, ZNF580, MAT2A, METTL26, KLHL29, DBP, ZFHX3, RABEP1, HOXB5, TCF4, TRAPPC2B, PDLIM1, PCNX4, MSH6, FAM161A, GXYLT1, CR1L, MB21D2, PIGP, NAT14, MED27, FAM174C, UBE2QL1, TEDC2, ATP6V0B, CDC42EP3, KLHL28, HOXD9, PIPOX, APP, AKR1A1, VEPH1, MGAT5, EXO1, CPNE1, DRC4, SEC62, SYT1, TMTC2, NUP62, TLN1, ARL14EP, VAT1, GANAB, CTDSP2, SACK1E, OR51D1, SLC50A1, DNASE2, MED17, NRCAM, DHX9, CHMP2B, ASCC1, PSKH1, ANTXR1, GOLGA7B, HSPG2, ABLIM2, KIF3B, ICA1, SYT7, ATP2C1, CHURC1, DNAJC4, PBK, ZC3H4, NCALD, NEURL1B, H2BC9, NYAP1, SRSF3, MYG1, SH3GLB1, SDCBP2, H2BC15, VAV2, LDLR, MARK1, ENTREP3, RIMS2, ZNF775, ANKRD34A, SHB, CEACAM6, RNF186, BMF, SETBP1, TBC1D4, ZNF497, EPRS1, SLC38A2, ZNF213, ANO9, AKAP8L, NFATC3, TESK1, CFL2, COMMD2, ZC3H10, ATP6V0C, DUSP16, CDK5, SRGAP1, MAP7, RNF41, HOXB9, DECR2, DCTN2, SLC35D3, KCNH6, CNPY3-GNMT, RNF19A, PEG10, PEDS1, MICU1, ZNF576, SPHK2, HOXB3, ARHGEF39, CITED2, CTC1, RALYL, PITPNM2, DDIT3, GATAD2A, CENPM, MRPS23, RBM7, SRCIN1, AMACR, BCL2L2-PABPN1, ENO4, TMEM14B, PBXIP1, KLF6, IP6K3, H3C7, MYL6B, SUMF2, ATG101, CEP43, RIC1, HOXB6, SLC38A8, H4C13, TMPPE, CCDC177, KCNK4, CFAP298, ARAP1, ZIC5, FBRS, ABR, ZNF768, ETS1, ATF7, TPR, PARD3B, TMEM88, MACC1, H1-6, TLE3, DLGAP1, ZNRF3, BET1L, UCP2, PCMTD1, THRA, PTPRN2, YWHAG, TUBA1C, ZNF516, EFHD2, IL4I1, COG1, TMBIM4, ATL2, YY1, RDH10, AACS, TMEM107, ATR, ODAD1, STIL, H4C6, KIFC3, RAB3D, SETD5, MIGA1, TAPBPL, NUP54, UBXN1, PRR11, SF3B4, H3C11, SLC37A4, ZC3H6, NR4A2, LAMTOR1, PPHLN1, MRTFB, SLC16A10, CCNF, SLC38A6, HOMEZ, PRKCI, ACTR3C, BTBD19, SH3BP4, SGK3, STX8, XIAP, SAE1, SFN, FANCM, DPM2, STPG3, STX5, AGAP3, TBC1D23, PARP3, HMGN4, ITPR3, AP5S1, CPT1C, MEST, MANBAL, TBC1D8, DVL2, ATP2A2, MCUR1, NOL4, NFIX, SETD1B, SP2, C11orf71, TMEM143, SLC9A3, CORO2A, P3H1, ZMYND12, MOCS2, YBX1, H3C10, KLF7, FOXP4, CSTF3, XBP1, RTN4IP1, RALGAPB, SLC1A5, ENO3, KITLG, TSC22D4, ADM5, ACADVL, FBXL16, CCDC106, KDELR1, TMX3, TMEM151A, PLXNA2, TPCN1, TBC1D24, PFDN5, HSPA1A, DTNA, NIBAN2, GLB1L3, MS4A15, OR51F2, ETS2, PAM, REV3L, INTS3, LRRFIP1, SP6, SASS6, RNF5, VEZF1, LOC102724428, H2BC21, MPDU1, ANKRD18B, TGIF1, MCFD2, MYLIP, CDK5RAP1, MIDN, SLU7, CRTC2, PTGES3, EIF4A1, KRT7, RCAN1, JUND, MNAT1, NPFF, RNF138, LTBP3, SAP30, HNRNPU, CCDC174, ZSCAN16, SLC26A9, TUBA1A, DNAJC19, ADAMTS18, CARD19, EPOR, HINFP, SAFB, KLF13, CENPT, CA5A, CENPB, EEA1, PARD6B, LIPE, PUM3, TNS2, PDE4DIP, KCNA1, IQCE, USP21, DENND4A, XRCC1, FAM227B, TM7SF2, CEP295, GSK3B, PKM, SPPL2B, U2AF2, ATP5F1D, CRADD, GSK3A, RAB36, ZBTB7B, GRAP2, NNAT, FLRT1, KCNH7, SAFB2, TPRN, ROM1, PSPH, RNF167, PFAS, ZNF785, TMPRSS7, PDRG1, PLK3, CDC42SE1, PLEKHG2, PCBP4, XRCC2, FBXO11, BTBD17, KMT2D, DCAF13, TMEM14C, H2BC14, SMAD7, PAXIP1, IER5L, H3C12, H2AC17, ZCWPW1, SF3B2, CFAP298-TCP10L, FPGT, LDAH, APOA1, ITPRIP, OSBPL5, RICTOR, RBP1, STAT1, ZNF524, FARP1, IER5, SPRYD3, RPS19BP1, RSPH1, CBARP, BLCAP, PRNP, MDC1, AGER, H4C8, AKAP8, BTG1, TMEM154, KAZALD1, STRN4, DCLK2, CCDC167, MYT1L, ZBTB45, ZXDA, DYNLRB1, VAMP2, ATG2A, METRN, C1orf50, TMEM184B, RNF225, SFPQ, BANP, INTU, KLHL12, PFDN6, WDR36, SACM1L, INSIG1, SLC12A4, NUMA1, TNRC6B, CDKN2B, WDR87, RANBP3, LYRM7, LUC7L2, LRIG2, HEXB, ROBO1, WFIKKN1, MEF2D, RERE, COBL, LTBR, PTPRD, VAMP3, H4C3, CFAP61, RPS27, AHSA1, VPS50, CPVL, BRINP1, JMJD1C, VMAC, DYNLT4, ZNF217, TTC9C, OGT, RASD1, AKT1S1, RRAS, COX20, ARHGEF2, RGP1, USP13, ZC3H12C, POMT2, AURKB, AAAS, METTL27, SH2B3, ASXL3, PRR15L, GHRH, DDIT4, ABCB9, CHD7, SENP3, THAP12, CDKN1A, RPL7, ASF1B, CCDC93, RHOF, TSKS, MAPK10, ABRACL, FAM89B, THBS3, NABP2, H1-1, ID4, RWDD3, ZNHIT2, LRP6, ANKRD35, TXNDC12, FIBP, MUS81, CLDN9, STARD10, C20orf96, YIF1A, ISL1, ABHD10, TMEM223, CBX3, NR1D1, SEM1, PEDS1-UBE2V1, CADM2, KLHL8, CPLANE2, SYCE2, FAM168A, DLX5, SLC4A2, SDF2, JUN, DNAI1, SLC39A1, ABLIM1, GCNT2, ATG16L2, SLC25A13, ATP1A1, EXOSC8, MDM2, EML3, CDKN3, SARAF, PTPN2, PRMT1, SERBP1, HCFC1R1, H4C2, LRRIQ1, MTA3, HMGB2, ELAVL4, TMEM229B, GLI1, NIPSNAP2, ABT1, CNPY4, MZF1, LOC728743, CASD1, BCL2L2, ATP8B1, CHRM4, CNTRL, COXFA4L2, SMIM45, DDX39A, DRC8, MTRFR, HEY1, PFN2, ZNF322, MCOLN3, MED19, ZNF444, SPPL3, CCDC25, NCAPD2, HOXB4, SMARCA4, RND2, TAMALIN, B3GAT3, IL17RA, RNF11, FIZ1, FGGY, ATF5, H3C2, DENND1B, PINLYP, TMEM200C, NHS, SUSD6, ZNF704, HOXB7, TFIP11, DAXX, CASZ1, MNT, HINT1, PHF1, ZNF436, USP15, ID3, CCDC159, KICS2, NUDT22, H2BC5, MYCBP2, TOMM20, DGKZ, GCNT1, DRC10, PSMB7, C1QTNF1, SART3, CDH1, SCD5, CEP290, LSM5, PLEKHG5, UGCG, NELL1, ERCC6L2, CAPZA1, JUNB, MINPP1, ZNRD2, TIGD3, SMAD9, CUEDC1, SMARCC2, IPO13, BAD, LAPTM4A, PPP1R3C, SPRING1, SOX2, KRT80, SHC1, MYL6, H3C4, RAB26, DBNDD1, CHD2, NASP, HSPB1, GPRC5B, IRF2BPL, DBH, HAX1, SPAST, GXYLT2, GADD45GIP1, IGFBP5, ECH1, NFE2L2, BORCS6, TGOLN2, RNFT2, SLC44A1, NFIC, ZNF341, GRIK3, ZMYM6, NAA38, SMARCA2, MFSD2A, XKR7, HES1, BAZ2A, CD164, BCL2, STEAP3, STUB1, ELAPOR1, KIF18A, C1orf54, RALGAPA2, TP53INP1, RP1L1, SERGEF, EIF1AD, CHURC1-FNTB, EZR, DLX6, FRA10AC1, NXPH4, PPP1R18, VPS52, RPRD1A, RHOT2, CTSC, LMCD1, SCOC, EPHX1, TOGARAM1, PRUNE2, MFSD6, SLC39A7, ZNF747, ELF3, HPS4, SEZ6, BPHL, NRXN1, LEMD3, REPS1, TMEM203, E2F1, AGPAT1, EPS8, MTCH2, GCA, TOX3, AGO2, ABHD14B, SCGN, SLC26A7, SIAE, TEDC1, GPR19, BANF1, CEACAM5, PLA2G6, UQCC3, CALU, CREB3, CCP110, C20orf144, GGCX, TRPT1, E2F2, RECQL, DYNLL1, TSPAN11, RBM39, C9orf78, MAP1LC3A, THOC6, THAP11, CHD3, BTG2, H2BC12, CABLES1, TXNIP, CXXC4, CCDC102B, MKRN1, CHST4, SLC60A2, MED25, PHIP, ZFP36, ATP5MC2, TIMM21, ANKRD13D, TPX2, STRN, MS4A8, PTCH1, USP33, ARK2N, LIFR, SIK1, CDKN1B, ASCL1, H4C5, NUAK2, WDR24, PES1, MYL12B, EPCAM, CDC20, PRDM1, HNRNPUL2, RXRB, FOXO6, FGD2, LMNB1, YPEL2, APBA1, ETHE1, AHNAK, TSPAN8, RAB40C, TMX1, BRAT1, POLR3GL, VLDLR, FKBP1A, CHMP2A, HIBCH, MAML3, ZNF425, LMNA, RCAN3, C9orf43, CKS1B, ZC3H7A, CHRAC1, RBMX, ACTL10, PPP1R15B, SLCO3A1, SLC23A2, B3GALT4, ROCK1, PPOX, TSPAN19, SRSF2, ZNF547, MDK, RPS5, BCO1, DUSP10, CEACAM3, SPEF1, RAPGEF5, IL5RA, ABHD11, ARID1A, ID1, KDM2B, IFT56, MATR3, UBE2D3, RIMKLA, RPA3, CPA5, KIF5A, ATPSCKMT, MYH9, SHPRH, PFDN2, TTC9, MBLAC1, MAP3K11, MPHOSPH9, HAGHL, GTSE1, PROX1, GDE1, CSKMT, PRDM11, EHBP1L1, RCBTB1, PPP1R14B, SREBF1, RARA, BCL2L1, BCAR3, DUSP4, PPP2R1A, RPL41, SLC37A1, ZBTB18, H2AC12, TUT1, LARGE2, CD68, CAPNS1, SCAF11, RITA1, MAP6D1, FRY, BRICD5, GPR84, GAL3ST3, SMG5, APH1A, TMTC3, RINL, YWHAZ, MRPL49, GIN1, NUTF2, SIX1, C11orf98, RIC8A, SYT4, CCDC57, EIF4A3, CLDN3, KDM5B, SRP9, RETREG1, AP2A1, CEP41, ST7L, NBAS, INTS5, CFAP20DC, CS, NCK2, SOX13, H2AC6, KLF4, GANC, GCDH, RPL26, DAGLA, POLE3, HMCN2, MTCH1, ZCRB1, C14orf132, CSRNP3, ZNF221, ZIC2, DPH2, ATP6V1G1, GRP, MTF2, CCT6A, TMEM109, CIRBP, CDKN2C, MAPKAPK2, B3GNT5, CSRP1, TRIM9, TP53I11, SHMT2, TTC21B, SRRD, PRPF4, HSPA12A, PHC2, NCAM1, SCRN2, ATP5F1B, NKAP, SCNN1A, SCAF1, EEF1G, MDM4, PAIP2B, HNRNPL, TRIT1, SLC26A5, MRPS12, TMEM63C, OMA1, FOXP1, OARD1, ZNF628, H2AC15, TAF1D, MEGF11, PSRC1, ZNF616, CARMIL1, COPZ1, RABGAP1L, TLCD1, MRAP2, H2AC7, GADD45A, MLXIP, PDE6D, LPGAT1, PYCR2, PRIM1, LACTB, SMG9, TTF2, CNKSR3, CDC25B, ALG5, SLCO4C1, INHBE, THADA, ANKS1B, GPR68, WASF3, H2AC14, RTN1, RGS16, KDM6B, H2AC16, C4orf51, KCTD14, MGLL, B3GLCT, RAD23A, CMIP, PRKACA, FRMD8, BRWD1, H3C14, BCR, TXNDC11, ARHGAP24, CTNNB1, SOS1, RPL38, SOX4, MRPL51, DHX38, SKA2, CNIH2, KCNK3, TPM3, BICDL2, H3C8, H4C1, JMJD8, LRRC61, SYNGR4, SCAND1, C9orf85, COPS7B, CTRL, CDK13, NALF1, PPP1R35, TNFRSF12A, TRAF4, UBE2M, KIAA0319, GABPB2, ESRRA, ODR4, KRT8, CADPS2, NOD1, PER1, LIX1L, VIRMA, PFKP, RREB1, H4C11, CATSPERD, KCNN4, CLTCL1, DCAF7, SH2D6, CPD, ZCCHC3, FBXO28, ZMYND8, TIAM1, PPP1R3E, DEK, TARDBP, ZNF428, SYPL1, NFKBIB, PEX5L, SH3RF1, GPR137, RUNX1, CCDC175, LPIN1, TTC14, ENC1, BLOC1S5, CCT5, VRK2, ITPKB, MAFF, CDK5R1, SRSF1, ARL6IP4, ACSL1, HNRNPA1, ZFP69, PPIP5K2, KRTAP10-3, TMEM79, ZDHHC21, SYTL3, KCNH2, SLC3A2, CYTH2, DNAJB13, LRRIQ3, RFTN1, HNRNPR, CNPY3, BRD2, RSPH14, WASF2, ENO1, GLB1, LMBR1L, CHN2, AP2S1, CORO2B, RASGEF1B, PCSK1, AP4E1, TRIM28, FASTK, KCNMB2, MCRIP2, CYB5D1, STX1A, NEB, MTCL2, MTHFD2L, NRM, LRTOMT, CREB3L4, PLAC1, IGSF11, EFEMP2, KLF1, KRTCAP2, VIPAS39, TUBB3, CCNE2, TOX, TGFB2, UBB, HOXD8, PAX6, H3C15, MDGA1, ZNF764, PTRH1, NDUFA11, FOXK2, SSNA1, MED24, TARS1, GRIN2D, SSBP4, ST18, INPPL1, TFEB, PRR14, DEDD, PRKCA, PNPO, TNFSF13, DDX54, AP4M1, ISCU, EPN1, SLC25A11, RAD1, TREM1, RHOJ, PTMA, H2BC13, SCARB2, GLCCI1, SOX15, RELN, HOXD11, CRACDL, NKX2-1, PTOV1, KCNB2, ANAPC16, RGL2, RBM8A, CBX8, SLC7A11, CLDN6, MANEA, CCDC34, H2AC4, NFIB, CNFN, SLC25A32, GPRIN3, NKAIN2, PLCB3, TRMT5, FAU, SIX4, NCOA3, ZNF608, SLC25A25, EFNA3, OGFOD2, KASH5, SPAG7, MTA2, ZBED5, GPSM3, EIF2D, TP53RK, CBX5, RFX2, MUC1, C2CD2L, UBAP2L, HOOK2, KLF3, WNT9A, FBXO24, FAM219A, CLSTN1, MFHAS1, CEP250, MAP4K3, SEC22B, H3C6, MTAP, BRD10, PCM1, TBL1XR1, REEP3, LTAP1, BCAT2, DPYD, PBX2, SAXO6, ATP11A, CHMP7, TSC22D1, HNRNPLL, CDC42EP4, SNCAIP, COP1, CISD2, KDM3B, POU2AF3, H1-4, CCDC85B, CRIP1, ABHD14A-ACY1, RBM38, DAPP1, TTC7A, CCDC33, RNF181, SSC5D, TUBB2B, LFNG, CDC26, PLXND1, NR3C1, AHDC1, PXYLP1, H2AC20, ABHD17B, TAPBP, CKS2, RASSF6, PSAP, HSD17B8, KIF21B, CCDC78, ADCYAP1, MARCKS, CLDN4, SGK1, GNG3, BRD4, SATB2, PBX1, KHDC4, RPL18, REPIN1, CDK5RAP3, RBPJ, TUBB, BTF3L4, RING1, MICAL2, PLEKHG1, ZNF837, SPRR2F, HBP1, CRNKL1, CLUH, NIPBL, MC1R, HOXB2, GOLT1B, RAB13, LGI2, PRDX5, ANAPC15, SUPT6H, SOX1, ATP6V1C1, AKAP11, FMC1, MYCL, ANAPC2, TFAP2A, ENTPD2, PACSIN2, NCOR2, COPS6, SECISBP2, SSBP3, LRIG1, H2BC11, CCDC107, CEMP1, ATF4, MBNL3, SDHAF2, YAE1, ANTKMT, TUT4
Column: mmc5.xlsx-H128_PROX1_ChIP-Symbol

Paper: PMC8384902 (part 4 of 5)
